Gene lists read by software from the paper's tables and supplementary files (Rummagene). Names were converted to human gene symbols, whatever the organism studied; row order is not kept.

Genes (85): CYBA, TNFAIP3, IRF5, AFG3L2, NCOA4, ANGPT2, DHH, CPO, FOXI3, MAP3K3, CX3CR1, GPD1, SLC25A32, ACTR3C, PKD2, CXXC1, PLSCR1, STARD9, TNFRSF10D, SEC61A1, GSDME, CCNK, SORT1, UBE2V1, AP2A2, GRIN3B, PLA2G6, KCNJ2, UGT1A7, IL17RA, SCN8A, KCNC4, GDF5, AGRP, PGR, ITK, CNGB1, CENPQ, CCL20, PMPCA, RPN1, BMPR1A, PHB1, SLC35H1, ANGPT1, CCL4, GREM2, DGKD, UXT, UQCC2, PRKD3, HAGH, PLEKHG6, TNN, HAND2, AVPR2, HUWE1, GULP1, SUMF1, AP1S3, SCG2, NEK10, TIMP2, CTNND2, TAS2R16, CHRNB2, SLC25A21, PTGIS, PDGFC, EIF5A, JPH1, EVPLL, RPS6KA6, PMVK, IMPDH1, ABCA4, PBX1, PIGR, P2RX4, OR13D1, IZUMO1, TACR3, UBA52, TP53I3, ITGA4
Column: pone.0200003.s006.txt--Unnamed_1157

Genes (86): CRISP2, NF1, USP28, PLAUR, TNFRSF13B, KDSR, THRB, ARFGAP1, MYL3, OVOL1, CCL5, EPHB1, AMBRA1, HLA-A, PIK3CA, GPRASP1, RAB43, XDH, KIF5A, PCDHA10, CYP1A1, AKR1C1, BMP5, CDK7, RGS20, SDC4, ANXA6, ESR2, OR2L5, SDC2, NIPBL, BIN1, KPNA7, CHRM5, PSME2, RSPO2, ADPRH, BAMBI, MSX2, SEC62, PSMA1, IL11RA, CXCL6, STX2, MUC13, PDGFRB, DDX59, CLSPN, TMEM150A, PGK2, TBC1D20, IFNGR2, P2RX2, AIFM1, TAS2R46, PHF1, DHX40, ERBB2, ARHGAP22, BARHL2, ALDOA, GOLGA6L2, EPB41L1, ELOVL6, RMDN3, MUL1, HIF1A, PTPN11, OPTN, RPH3AL, GPLD1, PTPRN2, HELZ, CENPE, AAAS, BIRC5, ACR, PSME1, SYT15, GCNT4, SLC25A19, FAF1, LRSAM1, SYVN1, FCN3, NPY1R
Column: pone.0200003.s006.txt--Unnamed_1158

Genes (86): GABARAP, RUFY1, PCID2, SPPL2C, SPRED2, USP4, RBM44, CHCHD10, OR10H2, CHIC2, MRTO4, PRKCH, FLNA, TYRO3, UBE2E1, LPAR1, NR0B2, ABCG8, FSHR, IGSF8, LIAS, EFNB1, PIAS4, BIRC5, TGFB1, HEYL, XRN2, NT5C3A, CERS3, SAA1, ACVR1, ADGRL3, MRPS7, CIAPIN1, TICAM2, RHOA, RIOK1, CD226, LEF1, MSN, PIWIL2, SMURF1, NOXA1, GOSR2, SEMA4D, APOE, SCX, MID1, CLN3, HAVCR2, CIDEA, SPEG, MEF2D, CNIH2, H4C12, NOTCH1, CHRM4, KRT33B, KRT6C, EPHX2, STAT5B, MCU, CD46, TIGIT, CADPS2, IL1A, NMUR1, PTGES2, FOXA2, RNFT1, KCNQ4, NRP1, AURKA, PLA2G5, FREM3, CYB5R4, LGR4, PMS1, CDC27, DOCK5, MSH2, SRGN, RASGEF1A, STMN1, MECP2, AP3D1
Column: pone.0200003.s006.txt--Unnamed_1159

Genes (84): CORO1B, TOX2, H4C16, RING1, AJUBA, CXCL8, ZFR, STAT5B, DRD5, PCDH7, AFAP1L2, HLA-DQB1, ESF1, DHX32, CCT8, NR3C1, SLC30A8, KLHL17, GNG5, PLD4, HSPA5, PKD2, HERC6, IMMP1L, PLEK, CAB39, SH2B2, NR2E1, CDC73, TEX261, BMP7, BMAL1, LTF, SRPX, FABP5, APP, PRKCH, DCT, CADM1, TSPEAR, ITGB1, LUM, SELENOS, DMD, CPTP, ANXA3, SYBU, EGFL7, PCSK6, TBX1, VTI1B, BECN1, SLC61A1, PNCK, CD200, LDHA, LIG4, ODAD2, NECTIN2, OR4P4, CELF3, FASLG, WNT8A, NSD1, KLHL20, CCL28, APOBEC1, SLC40A1, TSC2, CNGA2, BANK1, PLXNA2, CXCL16, RABGAP1, KCNC2, E2F8, TIMP1, FBXO21, GPER1, CLU, UBE2J1, CXCR4, TRIB3, OR56A1
Column: pone.0200003.s006.txt--Unnamed_1160

Genes (85): IL17A, MEF2C, OR52A5, HCLS1, YWHAB, TRIM14, TFRC, RABGEF1, PFN1, KRTAP4-11, ANG, TPR, AXIN2, EHD4, HPCA, RANBP1, MARK2, LRP6, PIBF1, MARCKS, SLC1A3, RAB6C, JUN, BBOX1, G3BP2, IRF5, CREB3, GSX2, TCF19, TMEM38A, OS9, CACNA1I, TNFSF4, G6PC1, TST, OR2C1, SLC15A1, GJB1, FGD4, ZBTB35, SHPK, ZMYM5, RCAN3, KIF5A, USP47, PPP1R12A, CSN2, ACR, ESRRA, USH2A, HAS2, CYP1A2, DNM2, RRM1, JAML, LCLAT1, NIPBL, TERF2, HSPA1A, PRKACG, SBF1, IFNL2, SCN3B, GPR35, SVIL, ETV5, ANAPC4, DNMT3L, DRGX, TRIM72, INHBE, BMP10, FGF4, FNDC3A, CDK5RAP3, GNAZ, ATP6V1D, UROD, UCHL5, ARHGAP27, EXOC8, MICALL2, BIRC5, ALOXE3, UBQLN4
Column: pone.0200003.s006.txt--Unnamed_1161

Genes (82): SULT4A1, TSPO, HOXD9, MAST2, CACNA2D1, ENTPD2, ACVR1B, RILPL2, CARD8, SPAG9, CPVL, SLC39A7, GPR183, TLN1, ZBED3, TIAL1, TWIST2, PRKD2, EID1, SPATA16, PURG, UBC, ZAP70, S100A4, SLIRP, IL2, MECP2, SEL1L, ABR, PTPN1, SEMA3D, KIF16B, DYNLL2, CSTB, ARRB2, TBCA, PMEL, ZNF622, ENG, SHMT1, C7, PLXNA1, ROBO2, MYL3, SH2B3, CDKAL1, SCARF1, NEFL, CNOT8, CALHM1, MAP1A, DRD3, WNT5A, NR1D2, ZKSCAN5, MAF, TNFAIP3, TAF9B, OR5B2, FCN1, KLF11, UCHL1, ATP1A3, ZBED1, CEACAM5, GADD45A, MAPK9, RAB11A, AANAT, DGKK, HDAC3, CNR1, TGFB1I1, CCL27, OR2A1, BAX, VSX1, DYNLT1, LRRK2, SFRP1, MGARP, GRIA4
Column: pone.0200003.s006.txt--Unnamed_1162

Genes (84): PSAPL1, OR2H2, PDE3B, PLD1, SOX17, ICAM1, BLOC1S3, GABRG3, ACADL, SPATS2, GC, P2RX7, PTPN6, STEAP4, PAX3, SEMA3E, UMODL1, CBX4, OAS1, FOXP2, MNAT1, SYT2, BLOC1S2, ARK2C, DGCR2, CYP4F12, GRIN1, TRIM27, TNFAIP1, PTPN1, FITM2, RTP5, TM2D1, HSD17B7, HBA1, IL1RN, NRXN1, NEFH, STXBP1, DCTN6, PPP1R16B, DHTKD1, RELB, MAST4, RAB39B, PSMG1, TIMM10B, HPX, UBAP2, MT3, UCN, SERTAD1, FKBP4, NOTCH2, MYL1, PIM2, ITGB3, KIF23, CCL13, CDKL4, ESR1, NR1H3, TMEM150C, TBC1D10C, PSMD4, PSMA3, TENT4B, PLK2, BCL2L11, DRD3, CHAF1A, F2, SAA1, NUDT16L1, HLA-DQB1, PDE4B, RNPEP, NCALD, CCL11, FGF3, KCNE1, PXN, NKX2-2, LILRB4
Column: pone.0200003.s006.txt--Unnamed_1163

Genes (87): LEP, SLC22A2, SYT5, EDNRA, NYX, COQ2, RRAGB, GLRA1, EEF2, RAB32, ASAP3, DRD1, HLA-C, NGF, IL12A, NTF3, RIPK4, GAL, OR2T1, GRM1, OR2T27, NEU3, IL34, PGAM1, NCOA7, C3AR1, HNRNPD, GSTT1, SFTPB, IFNW1, CLCA4, PNO1, OAZ2, NEDD9, MYBPC3, STAB2, SQSTM1, TCF12, GDF11, HSPA12B, BPNT2, COL4A2, IFNA2, RORB, ENOSF1, SPATA31C2, ERCC2, TNFRSF6B, FMN2, TNFRSF25, CCL1, RXRA, IL18, DEAF1, UBXN1, HLA-F, IL5, RAB14, USH1G, KCNB1, ATXN2, RAP1A, ZNF215, DOCK2, GJA5, ENAH, STOX1, HORMAD2, PTPN14, IRS2, ATF2, YWHAQ, DAB1, ALDH5A1, PTK6, EIF2B2, FLNA, ATP1B1, CHD2, AP3M1, CEND1, PIK3CA, ABCC8, TAB3, FGD2, NPRL2, SHANK2
Column: pone.0200003.s006.txt--Unnamed_1164

Genes (85): PI4K2A, AKR1D1, DNMT3L, ERH, ATL3, EPHB4, CALR, AQP2, BUB3, ACD, DGKI, ALCAM, S100A14, OTUD7B, AOC3, EIF4A3, ISG15, RRBP1, SIGLEC9, CDC73, BBS10, BRCA1, ADGRD2, BLOC1S4, FLRT2, AGTR2, SCT, EREG, FBL, CROCC, MAFA, RAD21, SLC27A3, KLK6, CD40, SARM1, SGSH, E2F7, ALOX5, MYH7B, CCL8, PIP4K2B, SCARB1, WNT3, P2RY1, XPNPEP3, CD14, HGF, GPR37L1, CD46, SPTBN1, WNT2, ARSG, WNT3A, C4BPB, SFTPB, ACVR1B, TYMS, HAP1, AHI1, OR3A1, DNAJC24, PIP5K1A, AKAP7, PPP1R15A, PRKN, P2RX2, SPRR2F, PRKRA, GAD2, TRIM63, FGF20, SENP2, ABCC8, USP13, DCN, TFCP2L1, SLC25A11, ADIPOQ, THBD, BRAP, KNDC1, TIMM50, ASAP2, MTMR2
Column: pone.0200003.s006.txt--Unnamed_1165

Genes (86): LAMTOR1, COCH, NCK1, CDC42EP4, CELSR1, SAFB, CTDNEP1, SIX5, DHRS4, MED16, MED14, EMP2, GNB1, PCSK9, RBBP8, RAB2B, MYO5A, ARHGEF40, STON2, MRPS30, OR51A7, ERGIC3, SIRT2, PPM1K, GAS6, AP3M1, NDRG1, EPHA8, TRIM38, SCG5, TRIM16, CCK, STX1B, OR2D2, SUN5, NUP210, DDIT3, SIRT1, RASGRP1, TMEM63B, CUL7, EIF2B3, EHHADH, SKP2, SRD5A2, GFRA4, REV1, DACT1, ADM, CLIC4, RAD51, TK1, SRI, TGFB3, EDN2, ZNF567, H2BC26, APOA2, ADCY4, ATP4B, OR52L1, RPL37, TCIRG1, TNFRSF11B, COX8C, PFKM, CRPPA, NR1H2, SMC6, ANAPC1, ANK1, ACE, CXCL6, TNIP2, TIAM1, AKAP13, TYW5, RDX, SPHK2, TBX3, DNAJA3, TTN, IGF1R, GPR25, UBR2, BLOC1S3
Column: pone.0200003.s006.txt--Unnamed_1166

Genes (86): PAK1, PHB1, HRAS, GPR37, KCNK3, CDO1, ACP5, FST, LITAF, YBX1, KCND3, ARHGEF18, IRS2, CASP8, LFNG, EHHADH, NRXN1, MCC, PFKM, NFKBIL1, NCOR1, F13A1, VPS35L, ARHGEF11, ITGA2, FBXL7, SNX1, GSK3A, SPINK1, MAN2A2, DDX41, USP17L2, NPRL3, ACTN4, NR1D1, AVPR2, BCL2L14, SERPINB13, GGT7, ABCC11, BMPR2, FGF8, HOGA1, COL4A3, TRIAP1, TESK2, RPS7, KCNA10, EHD2, CIPC, OPRL1, OR8K5, ESPN, MYO18B, BST1, FARP1, IDE, UMPS, NIT1, ARPC1B, OR1L8, MTCH1, ART1, GLRA1, HNRNPH3, PINK1, FAS, TENM1, LCN1, ADK, UBE2T, F5, SMAD4, NRG3, ANGPT4, RAB11B, TRPM4, ZNF26, TOPORS, RANBP9, WNT1, PARP16, TRAPPC4, GUCA2A, IKZF4, SOCS3
Column: pone.0200003.s006.txt--Unnamed_1167

Genes (83): PLCG2, RFC4, GREM1, GPX1, GCC1, VPS26C, ABCD1, PSME4, SPATA22, ADORA3, FEZF1, ACTN4, CHAF1B, NLGN1, GGTLC3, ARHGAP28, P2RY1, GPC5, STRN, KLRC4-KLRK1, GPS2, PATL2, CHUK, DNAH6, FANCM, SH2D3A, MFSD2A, PPIL4, PRAMEF15, SERPINF1, IL5RA, OXTR, WNT8B, CEP57, PID1, CHL1, CRYGC, SLC22A1, PDCL, FIS1, ABL2, POP1, HLA-E, ARRB1, ZNF257, CD1D, GATA2, SLC31A1, PIGZ, WNT1, TIMP2, ADRA2B, LEP, HIF1AN, MIEF1, SEC23B, TYMP, PARK7, SWAP70, IL1B, MYO19, GMFB, OR8K5, SIN3A, CAPRIN2, CPEB3, OR51F1, WNT10B, MAP10, KCNRG, PRR5, HMGB1, TP53, AURKA, OLIG2, ADAD1, MAP1LC3C, SASH3, TTLL11, BNIP3L, WIPF1, USP33, ARC
Column: pone.0200003.s006.txt--Unnamed_1168

Genes (83): OR2D2, SORL1, HDAC3, HACE1, GADD45G, ATP6V1B2, GABRA2, SLC13A4, LMAN2L, TEX12, RPL11, TH, BBC3, RPL9, CHMP4A, GRN, PSMC2, TRPM1, MMP3, SSX2IP, WNT3, TRAF6, FMR1, PAXBP1, NPR3, FGFBP1, GGT6, PSMA6, DBH, DNAH10, KIF25, CRIM1, RGS12, SLC6A18, CSNK2B, UBE2D3, KCNJ8, NELL2, PGAM1, CDC25A, HGF, WAPL, ZNF280A, NDUFB7, TNFAIP3, PCGF5, RPS24, ABL1, GCHFR, NAMPT, DNAJC27, PSME2, MTHFS, KRT20, RAB7A, RHOB, IFT56, CLP1, PPARG, NSUN2, PRKCQ, UCP3, RALB, TBK1, UBA3, SMAD2, LARGE2, NEDD1, HCRTR1, CBLB, PSMD12, BNIP3, KIT, SMAD3, PSMC5, ARID3A, PLXNB1, GPX4, ADRB3, DEFB114, MAP2K7, H4C11, APOO
Column: pone.0200003.s006.txt--Unnamed_1169

Genes (81): PRSS23, MICAL2, ARHGAP31, PRAMEF15, NFATC4, SLC6A7, OR6J1, NR4A2, EHD3, PLSCR1, TPPP, AR, CHM, CFB, OR4N5, VPS16, SHOX2, LAMTOR4, CLTC, CUTC, CD101, CYS1, ZBTB33, COTL1, SKA3, ACACA, GNAT2, ADORA2B, MTNR1B, KAT2B, PHLDB2, LGALS9, C5AR1, ATP2A2, TERT, FLRT1, BRAT1, KCNIP3, C6orf89, HAP1, MAP3K10, DBI, BCL6, AXIN1, NDFIP1, ELOVL5, BMP8B, ANAPC16, IKBKG, PSMA2, VARS1, NEUROD6, POMC, SRSF9, LRGUK, LUC7L2, MRGPRX2, PIP5K1A, RHOT1, NEK4, NME6, STX8, BTK, GATA3, OR2Y1, PDLIM5, ADAMTS5, MAPK14, ADCY5, LGALS3, CRYGB, HLA-DQA2, IL5RA, PRKAR2B, ABCB10, SAE1, ADM, SOX2, EIF4E, STT3B, DLGAP1
Column: pone.0200003.s006.txt--Unnamed_1170

Genes (84): CSF3R, SPI1, ADNP, FGF16, RFLNA, LMLN, BSG, CHST9, CYP3A7, DHX16, GNB2, PSENEN, NUP188, WBP2NL, KCNJ1, AGAP2, MRTFB, RACGAP1, CALM1, SDCBP, MEN1, APOA2, PCP4, NCK1, HIP1, ACOXL, CD2AP, SDC2, DIRAS2, IMMP2L, PRC1, KDR, SERPINB3, PSMD8, CALR, BCLAF1, AQP11, NAGK, CAPZA1, CLASP2, RAB1B, CCL5, AURKA, MIP, SMAP1, ALK, SCIN, ORAI1, AHSG, PROC, CYP11B1, KIF11, PAFAH1B1, PELI1, KLRC1, OR6F1, EPS15, NIN, KIF20A, HADH, KIF3C, AP1AR, PSMC6, PXK, DUSP15, PYCR2, SUCLG1, SUMO2, RAPSN, EN1, LRG1, ATP2B4, DDX53, LCAT, RNPEP, PASK, SOX6, TFAP2A, TERF1, SUMO1, FKBP1A, CASP8AP2, TBX18, PLG
Column: pone.0200003.s006.txt--Unnamed_1171

Genes (84): TTLL11, MPC2, IFT140, IL4R, RNF152, NLRP5, HTR3A, LPAR4, NODAL, ETS2, MTRFR, AREG, CYBA, OR5AR1, UPP2, CTNNB1, LRP5, PCSK4, SMURF1, JUND, TLR9, DPP9, SCX, HSPD1, NDRG4, KIR2DL1, TMEM67, SH3GLB1, SOCS7, SDCCAG8, FTCD, MTR, FLT3LG, SNAP91, TRAF7, CST2, INSIG2, GSTK1, SRI, NPR3, DVL3, GNB5, CYP4A11, LY96, STAT1, IFNA17, TELO2, PRRC2B, KSR1, ATP9B, ATF1, SLC6A4, UPK3A, PKM, PSMF1, PHF19, P2RY6, DDX1, UHRF1, KIT, INS, FGF16, PCSK2, NME2, ITGA2, ENTPD2, AMBP, NFIA, NTRK2, PIP5K1C, DDR2, GATA2, PRKG2, CCK, NCBP2, CDC45, PPM1D, FEV, TSPO, CARD18, RERG, TNRC6C, PINK1, RALGAPB
Column: pone.0200003.s006.txt--Unnamed_1172

Genes (85): MAPK9, CRY1, RPS27A, MRPL43, TNFRSF1B, GATA3, HTRA4, SGPP2, CCR4, GUCY2F, PLK1, ITGAV, TRPC6, GDF15, CYTH3, CUL3, ZNHIT1, PRMT1, ATL1, AKR1C2, NR2E3, ZNF16, KCNK15, ALDOA, WDR35, CAMP, COPE, PYCARD, MYO5B, HIVEP1, PROX1, PPP2CB, ANGPT4, ASCC3, TGFB1, TGFBR1, OPN1LW, IGBP1, MRPS9, MAP2K6, KCNJ10, HPN, MAPK14, COMMD1, RRAGA, SPTBN1, CNGA1, MTFR2, CXCL11, SHOC2, PRKAB1, CCL13, SYK, TAB2, RPS6KA1, CHGA, PDE2A, ADAM28, CAV2, ATG4B, USH2A, TCIRG1, RXRA, ETF1, GH1, PABPC5, NPR2, CASP5, GLIPR2, TUBB4B, SNCA, TBX1, DNAJA1, MOK, CCL28, DAB1, CCL3, ACAP2, NRARP, PTTG1, LITAF, TLR6, DOLPP1, PHACTR4, PRPS2
Column: pone.0200003.s006.txt--Unnamed_1173

Genes (84): GALT, ZFYVE27, SGSM1, GDF7, MYO1B, BRD2, MAPK9, HMG20A, NEB, NOCT, COL27A1, TGFB2, CXCR4, CA4, TICAM1, GNL3, FASTK, EML3, PON1, BOLL, PTPRM, RNF32, CDK16, B3GNT7, FOLR2, FARP1, GALR3, CARD8, DST, ZFP91, BARD1, MAP2K5, ATP6V1G1, MRC1, DENND2B, LEP, OR52B2, LMAN1, RAB3A, ADAMTS9, BSG, STRA6, CEBPB, POGZ, SYNDIG1, ZNF274, SORL1, FGF17, KCNA7, UTS2, CD44, CRTC1, ERBB4, HSPA5, BNIP3, SLFN11, CSNK1A1, FXYD3, FLOT2, PERP, FGFR1, KRIT1, MRGPRD, GDNF, CD46, TLR4, SPDYE3, RAP1A, DLC1, GCNT2, SDHAF2, PTPN5, MOB2, NPY2R, SENP1, STAP2, VWF, PACSIN1, ZFP36L2, SLC1A3, USP4, MYO18B, GLRB, SMPDL3A
Column: pone.0200003.s006.txt--Unnamed_1174

Genes (83): C15orf62, NENF, IFNA2, ANXA5, CHMP3, ITGA4, NCLN, PCLAF, COX18, CORIN, KIT, CITED2, PTEN, PDE2A, AMBP, CPSF1, BEST3, IL6ST, MAPK8, PSMD12, HJV, CMTM5, DEAF1, SLC22A10, PKN1, OR1G1, POMK, CBY1, SAXO1, RRAGC, CRMP1, SMPD3, NUDT7, DAG1, STIL, FSTL1, MMP19, TNFSF9, SYT11, CETN1, OR11H6, ABI1, SMPDL3B, ACTR5, FGF2, CDK10, EPHA8, GOLGA3, SPAG9, ROBO1, GRIN2A, CHRNA10, GCKR, PGR, MAP3K7, SRSF9, PELI1, SOX18, SNX15, NOC3L, IL2RB, CCL3L1, POU2F3, TAF1L, CDC25C, BCL2L11, IL4R, DYNLL1, IL4, RBCK1, NT5C3A, GDF15, GUCY2C, ABCB11, MPST, DYNC1LI2, NRXN3, CD9, CASP9, UBASH3A, CSNK1E, TACR3, BBC3
Column: pone.0200003.s006.txt--Unnamed_1175

Genes (84): TNFRSF21, ABI2, ARRB2, CRHBP, TTC21A, XDH, CACTIN, LTBP1, DOCK4, CX3CL1, KIF20A, PSMD4, OR2M7, RGS2, OR5D13, GNA14, SPX, ACOD1, EPHA1, NAV1, CAP2, GMFB, DRD1, VPS18, SLC39A1, OSM, LRGUK, ERN1, FGF19, ERLEC1, UBA6, PCSK2, CCL20, SPAM1, PAICS, RASA1, MBL2, IFT57, OAS2, CLCN1, CD34, PCCB, CCL21, TNFRSF19, OPRD1, HMGB2, GRTP1, NME7, TBX6, HSP90AA1, CFI, ZNF41, WDR7, ACVR1, ACSL3, MCUB, WNT5A, ALOXE3, CARD16, GHRHR, CLP1, PELI2, PBX3, HCN3, IFNK, ALCAM, SDCBP, NOS1AP, OR2Y1, CD59, FOLR1, GSK3B, VAV2, PLXND1, ACER3, ST18, GRHL3, DBH, TARS1, RANBP17, ADCY2, TRIAP1, NHLRC1, CDK20
Column: pone.0200003.s006.txt--Unnamed_1176

Genes (84): PRPF6, F2R, SMAD6, APC, TAS2R4, STK38, NFKB1, MAP3K4, NPM2, SLC8B1, OTUB1, THBS1, SLC39A8, P2RX7, SFRP2, ACVRL1, HDAC2, OR7C2, CYP1A1, CASP2, ECT2L, ZC3H10, ZC3H12A, BECN2, EDEM1, ATG16L1, POLR2D, PDPK1, SLC12A8, DNAH10, CTF1, PAGR1, KATNAL2, CSGALNACT2, NEFH, IFT122, MINK1, CYP4V2, PLSCR1, CYFIP1, TSPO, ARHGAP10, IQCF1, LTBR, COX19, SRRM4, PLCB3, SEMA4A, DYRK1A, RPS20, WNK2, LSM3, HSP90AA1, ALG2, GNAI2, ME1, CTR9, CAPG, NUBPL, DCN, CBL, CARTPT, BCAN, NKX2-2, SDHC, WWP1, ASCL1, DDX17, YWHAZ, G6PD, RPH3AL, BCL10, GPER1, ESRRA, MAP4, NR5A2, HNRNPK, ARF4, HTR4, CRYZ, RIDA, COL17A1, OR5D14, CMTM5
Column: pone.0200003.s006.txt--Unnamed_1177

Genes (85): GRM2, AKR1C3, CIT, H2BC12, DNAJC19, CNIH3, PSMD12, TWSG1, TAP1, COX7B, TMEM129, SKAP1, MYLK4, SSC5D, DBI, BCL2L11, EVC, MCPH1, PRKG1, RIT1, ISG15, ECT2, VAMP3, MACF1, ZNF189, SP3, SYT16, MAP6, OR6F1, FBXO31, SIAH1, BDKRB1, REEP1, GAK, RPL37A, RAP2C, KCTD7, SELENOS, MAP3K2, C1QTNF9, MIEF2, OR9G4, P2RX6, MIOS, RELA, TYR, UBE2I, RBM11, BHLHE41, TBX20, GADD45GIP1, HES7, OR11H2, SETX, QDPR, RAB17, PPP1R14C, SRPK2, PEA15, SORBS3, CD276, FOXN3, SNX7, ATP1A4, EPHA5, DCC, H4C13, ATP6V0E1, NEK7, NR2C2, HIF1A, RAB3A, CLU, AQP5, CD34, ZNF93, TRAK2, FGF4, SGK1, IL1RAPL2, ATP6V1B2, CD59, RAPGEF6, MAPKAPK5, RTP4
Column: pone.0200003.s006.txt--Unnamed_1178

Genes (85): PSMB9, IFI27, PIAS1, COPA, GK2, PSMB4, STAB2, ACP3, RAP1GAP2, SECISBP2, POLR3E, HLA-DQA2, MRPL58, PRKAR1A, ATR, FOLR1, RFNG, CCL3, DNAAF19, ARPC2, SP140, DMD, GAP43, CDK4, RBP4, PCK1, ANXA1, ZNF154, KIF2C, COL11A1, NGFR, CDK14, CDKN1B, KAT5, L3MBTL4, GHRH, TMBIM6, FOXJ1, CLN8, FXYD5, CD74, AAR2, CHRNA3, MRGPRX3, MPO, PSMD4, FBLN1, SLC4A10, SP3, TRNT1, HTRA1, FGR, CCT6B, HAUS8, OPRD1, HOPX, UGT1A10, OR5AR1, NF1, RAB22A, PDCD6, RAMP2, EN2, INHA, PSMD1, RNF2, LIN28A, SRGN, HSPE1, FBXW2, RHBG, SRCIN1, SFTPB, ACKR3, SERGEF, WDR5, CEP164, TRADD, NEK4, SERPINI2, F8, KCNC3, RAB6C, HMOX1, GSTM5
Column: pone.0200003.s006.txt--Unnamed_1179

Genes (83): GABRA4, ODAD3, KIF2A, CD46, AVPI1, HYAL3, MAP3K9, BAIAP2, ERLIN1, PRRG2, RETREG1, CLOCK, ASF1A, SLC4A4, RHOQ, NHERF2, IL18, AKT1S1, DAPK3, EIF4E2, KIT, TSHR, MAP3K15, DCLRE1C, ZNF280C, CDA, UBA5, BMP2, PTEN, SATB2, RABGEF1, ACADM, UCN, HIF1A, TMOD3, CCL4, AGL, SCRT2, CD40, DVL1, STK24, CDC42EP2, SNAP25, STK3, CCL23, ADCY5, NEIL1, TTC21B, TTK, TREML1, MYH9, KLRC4-KLRK1, OPTN, ACSL5, TAOK3, FSHB, TACSTD2, OR14J1, PLEK, SPINK7, HIPK3, SFRP1, ADCY7, CD63, SRP72, PTN, OR11G2, UBE2D3, STING1, IQGAP3, CUX2, LSP1, KRT40, ITM2B, GUCA2B, PSMD6, DNM2, NCS1, RPL41, RAF1, RAG2, PKN1, RAB3D
Column: pone.0200003.s006.txt--Unnamed_1180

Genes (82): TUSC2, H1-8, PPARG, HLA-DQB1, ATOH1, NRG3, ANKRD2, DZIP1, HMGB3, AGER, TRIM72, IL15, SLC25A20, DZIP3, SLC9D1, VAV2, SHANK1, DPH6, COPB2, NDUFS5, RAB29, GRSF1, ZAP70, NPTN, YWHAB, NLRP4, FRS2, DAB2IP, SIRT1, FOXP2, ADAMTS1, RPUSD1, DDX17, CENPF, RNF111, SPINT1, CRHBP, SKP1, FPR2, COPS2, POR, ARHGEF10, ECM1, WNT11, TYR, SYT13, KCNJ6, KCTD12, ATP6V1G2, TRPM6, STAT5B, MSRB1, USP25, KCNH5, SERPINA3, MIF, RABEPK, ERCC6L, PAQR8, PRKDC, ATP5F1E, KDM7A, DNMBP, MALT1, IMPG2, PDCD6, SLC12A6, IGF1R, MTM1, STAT5A, FSCN2, ARRB2, SPG7, LAMTOR3, GNAQ, GABBR1, NR2C1, THRA, CDKL1, HIF1A, CXCR1, CIB1
Column: pone.0200003.s006.txt--Unnamed_1181

Genes (83): PIK3R4, PDIA6, ABI1, BIK, DGKE, CAMK2A, LMTK3, KRTAP4-4, GREM1, OAS1, DUSP16, ANXA4, ACD, GRM6, MTDH, HSPA6, CACUL1, SLC30A1, CDK5, WASL, ULBP1, AKTIP, HBG1, MED12, AMN, SLC25A47, OLFM4, SCIMP, OR10Q1, VWC2L, NUPR1, PTGDR, MYD88, KLF7, TNFSF4, BAIAP2, KCNJ16, IRF5, AGAP6, EFNB2, STX6, CNR2, LRRK2, TENT4A, ECI2, NTRK2, ARMC1, ZNF286A, DCLK2, IRAK4, TERF2, CAMK2G, NCOA1, OR51E2, SP7, POMP, AQP1, SCN11A, NOS1, TUBGCP3, ZNF593, CCL28, WNT3A, SREBF1, NOC2L, GHRL, NEUROD1, ERBB2, HPN, GPR21, ALG8, LYN, SMPDL3A, CRISP1, NCOR1, HOXD8, IFNAR2, SENP2, OR2L5, EZR, EPO, NKRF, OTX1
Column: pone.0200003.s006.txt--Unnamed_1182

Genes (82): JUP, SIRT5, GRIK4, CDC25C, EXO1, G6PD, GCC2, LIG4, OR56A3, CRHR2, NRBP1, KDR, FOXO1, SPIRE2, SLC25A38, GSDMC, WNT10B, WWOX, TRPM7, ARHGDIB, RNF14, NFATC4, PIK3C3, SPATA31A6, KATNA1, HCN1, STAR, FGFBP1, FOS, CCL22, ITPKA, TH, NOD1, MAPK9, NTRK2, LRRC8D, CPLX4, PPARA, LRP4, VEGFB, MSX2, CCR10, SH2B2, LRRC4C, PRPF4, CHRNB4, RNF19B, RAB11FIP3, KLF4, ZMYND11, TCIRG1, KIF3A, CCN6, PPP2R3A, DPYD, CHKA, ANAPC1, GLP1R, TNFRSF25, INSR, SPI1, VAMP3, PSENEN, DENND1B, TRIM21, BDKRB2, CDK20, DYNC1H1, P2RX6, TRIM32, LRP6, CLIP1, SMAD3, CYBA, BMP4, NEUROD2, GNA12, RITA1, CCP110, MTM1, GK, GOLIM4
Column: pone.0200003.s006.txt--Unnamed_1183

Genes (81): MTOR, CNOT4, PMAIP1, STK26, NRXN1, PTPN5, SEC24B, STAMBP, TRIP4, VTI1B, CCR1, WNT6, CLTC, TBX2, GNAI1, EN1, AXIN2, DDX27, KCNIP3, TRIP11, CRLS1, SPTBN4, SRPK1, GAB1, SNCA, EIF5A2, SBF1, PDIA3, KCNE2, APOA1, CCL13, ADK, MISO1, RBM4, CASP8, DYRK1A, PHF6, PGLYRP3, SMAD1, ANKRD1, TMOD3, HSD17B10, CRKL, GPX1, KCNT2, PAICS, DVL3, TAS1R1, RAD23B, LRRC4, OR4P4, TNIP1, TIAM2, TDRKH, QTRT2, ANKRD2, MC2R, CYP1B1, ZFHX3, OR10H4, RHOT1, ME1, GPRC5A, PFKL, PREB, SERPINF1, F2, ZNF280C, KRTAP3-2, PAM16, MDM4, CCNY, IRAK3, MRPL47, BMP8A, SCP2, SECTM1, LAMTOR1, NR1I2, LIN7B, CD1D
Column: pone.0200003.s006.txt--Unnamed_1184

Genes (81): GM2A, MERTK, RASL10B, CDH13, PRAMEF1, GSTA1, NOCT, C4BPB, HMG20A, JUN, SFXN4, CDK9, PPP1R9B, PEX12, MRE11, SRSF8, OXGR1, ITPKB, PRKAR1A, XBP1, GRM7, DEFB131A, PRKAG1, HPS1, KCNB1, SNX11, AMER1, KRT36, SCAND1, BET1, OTUD7B, UBE2D3, NRARP, SPRY2, LY75, NLRP14, CDC50A, PCSK9, KATNB1, ZNF600, CXCL8, RPLP0, PSMD7, PRDX6, SMAD3, CD3G, POU1F1, APOD, MTG1, SMAD6, IL24, NDUFB9, CDK5, CHRNA3, IRS2, LAX1, CERS2, VAPA, STAT2, GLI3, ZNRF3, TMEM109, ADRA1A, GALK1, NCOR1, AJUBA, GABRA4, GUCY1A1, MOS, CCL13, FBXW11, RHOG, CD247, VAPB, CASK, SORD, STK24, DEPDC5, CFAP96, GSTM3, VCAM1
Column: pone.0200003.s006.txt--Unnamed_1185

Genes (83): LRP6, AP1M2, CCL24, BICD1, TNFSF11, HSP90AB1, TAF13, OR52W1, WNT10B, TP63, GDF6, KCND1, LAMA2, MRPL22, FGF16, PDCD5, NEUROD1, MRPS22, HOXB2, NOG, RNF38, FER, GAS6, SELENOS, ARHGAP21, STOX1, COXFA4L3, PDGFD, HMGCLL1, TAS2R43, RGS5, CNGA3, GPR143, ATP7A, PCM1, NDUFB7, KCTD13, CCT7, AMPH, MYH7, PINK1, FZD5, GRB2, BMP6, PKIB, RUNX2, STRADA, WASHC3, KIT, AGER, HBA1, FGFR2, SUPT5H, OR11H12, RASL11B, RASGEF1A, ACTR3, ING3, JAK2, RAPGEF1, TRIM23, ITK, RAC2, RBCK1, HTATSF1, ACADS, SELPLG, GCNT3, CCL4, BACE1, SEC63, FEZF1, PLN, SRY, BMAL1, TERF2, NFKBIL1, VAV3, KLRG1, CNOT6L, NET1, HTR3C, SIX1
Column: pone.0200003.s006.txt--Unnamed_1186

Genes (82): CHCHD10, GRIN3A, TUBA3E, UNC93B1, NTRK3, INO80, HNRNPK, PLEKHA1, ELL3, PWP1, TRIM71, ACAA2, PTPN5, VN1R5, ZMYM2, IDE, MC4R, ADIPOQ, PPP1R16B, TNFSF4, EGF, LRRTM3, APC, DHCR7, DMTN, SPP1, ZMYM1, RPS6KB2, NME6, CNTN1, POLR3A, IFNG, VPS53, PNOC, SLC4A10, SERPINF1, FGF23, UBA1, CALM2, PDE6G, SEMA7A, PPID, ITGA1, ZBTB7B, MRPL1, CRX, CTSE, BCAP29, CCM2, VAMP1, STK25, APOL1, NR0B2, PMAIP1, GREM1, LEF1, MAGED1, SCP2, NDUFS6, RPS17, DLAT, MAGI2, ALDH3B1, FLOT2, FYB1, PLA2G4A, MDFIC, MAP3K4, OR7G2, DEPDC7, RBM25, ASCC3, RAB38, ZNF350, SOX18, KLK15, STIMATE, TGFBR2, PSD3, IFNB1, CDC27, NR2F6
Column: pone.0200003.s006.txt--Unnamed_1187

Genes (78): MEIG1, MPC2, LRFN4, TRAPPC6A, TRIM37, FOXN3, STAP1, AKT2, MUC5AC, CTSA, CNOT2, DCAF1, ITGB5, TNC, SERPINA1, PRAMEF1, PPBP, GNAI3, PRKAG2, SLC7A6, ANG, PRKAB1, ATXN1, XPNPEP1, DNAJC6, PPME1, PCCA, CSNK2A2, RPGRIP1L, NUP85, MR1, SIK1, RASD2, ZC3H12A, TARBP2, CAND1, TP53, WNT11, CTSH, DDIT3, CACNB4, TPP1, STAB2, TOMM70, OR4X1, MINK1, ALDH3A2, TRIM27, NDRG2, PPP1R21, FOXN2, PTPRD, FKBP3, CATSPER2, SACK1D, FTCD, INS, RAP1B, RAB3B, ZFYVE27, CEP128, OPN4, CAMK2D, WT1, NDUFS3, PCSK1, KIF9, TRPV1, RORA, CATSPERD, HCLS1, LRRK2, ASAP1, FLCN, ASCL1, P2RY1, RPL7A, IFNG
Column: pone.0200003.s006.txt--Unnamed_1188

Genes (82): NFKBIA, MGST1, ADH7, DMTN, SH2D3C, FRMD7, ADCY9, CSF2RB, ACTN3, JMY, COPS6, MIF, LGALS9, UBA1, HSPB1, NUDT12, AGFG1, NR0B1, FFAR2, HDAC2, LSM4, KCNV1, GLRX3, MSGN1, NCOA5, PROX2, DGUOK, ALOX5, YIPF7, PCBP4, SYT12, CST2, TNFRSF14, SYT7, LEP, LNX1, GSK3A, ETV5, LDHA, CDX4, CYB5R3, NEURL1, IGFBP6, GLI1, IZUMO1R, ROCK1, SHC4, IFNW1, CHEK1, RPL3L, IRS4, ANKRD17, RPLP2, TAF10, NECAP1, RAB21, H1-5, TUBB1, ZNF521, CHMP2A, WASF3, CALB1, KCNAB1, SYTL3, RPS6KA3, EPGN, ADIPOQ, ZNF287, SMPD4, PKHD1, ADORA1, SMS, PCBD1, GRIN2B, CNP, UPF2, ANXA7, OR10G7, CLOCK, AIM2, GOSR1, LIMS1
Column: pone.0200003.s006.txt--Unnamed_1189

Genes (80): RORB, CCL8, SORL1, P4HB, PTPRJ, MORF4L1, MAP2K5, FOXJ1, HRH4, VAV2, TRPV5, CYB5R4, TLE1, ACAT1, WDR1, ADCY8, PEX2, MBD1, NAIP, PCNT, ISG20, RAD52, GRK6, EML4, FOXM1, FBXO6, OSBP, SNX6, ADRA1A, IFNA2, TGFB1, NOTCH1, TAL1, HSD11B2, IL32, ARX, APP, HOOK3, ZNF304, SEPSECS, OR2B2, SLC2A6, NR2C1, TTLL5, HOXD9, KIF5B, FRMD6, AMFR, ITGB1BP1, FGF22, HTN1, ORAI2, PTH, MRPL35, POPDC1, RAB2A, MAP3K5, EPHA2, SOX9, TRPV1, RAB32, RIPK2, GMFB, RGS17, NR1H2, GRIK1, NR1H4, BAMBI, PLA2G3, DEFA4, FGFR1, RECQL4, KRIT1, PDGFRA, UNC13A, AQP3, SF3B6, WNT9A, KCNU1, KIF3B
Column: pone.0200003.s006.txt--Unnamed_1190

Genes (81): PSMD1, CILK1, GFI1, ARHGAP8, PTX3, RGS7BP, CELA1, OR4C12, HES5, SLC6A1, CERT1, ATP5PB, TSPAN16, ACAA2, GAK, CAMK1, CYP11B2, ELF5, OSM, REEP6, PDIA3, CUL9, NKD2, CXCL6, TBX3, PLA2G6, MAP4K5, PRKCB, HLA-DRB3, IL23A, NCOR1, TNFRSF1B, ADCY4, DBI, SACS, FGFR4, ATP7A, SDS, NDUFAF1, AP3S2, NFKB2, VLDLR, TUBA1A, IKZF4, PRMT5, DDX39B, TIPIN, AIF1, PNPLA6, TNNC1, SCGB1A1, PLCB3, FN3KRP, UNC93B1, PHB1, KRR1, LZTS1, OR6Q1, SLC1A4, GPR161, ZNF622, INPP5K, SH3PXD2B, XRCC4, SCN3A, ECI1, VPS25, SPATA31D4, SCAP, RIMKLA, TRIM9, MATN1, DMD, HAPLN3, IL1A, SKI, OR2V1, PLEK, COPB1, SLC26A6, TTC12
Column: pone.0200003.s006.txt--Unnamed_1191

Genes (82): OR51E1, RYK, CYP26B1, SOX17, DUSP15, GDI2, COQ8A, SYK, SCFD1, GDF3, APOA4, XIAP, RAB4A, DAAM1, CA7, PTPRU, IL21, ZNF432, DNALI1, PDHA1, KLF5, RNF168, NRP1, HSP90AA1, ADAMTS13, RCN1, SVIL, DAG1, RAPGEF4, NOL7, IRX2, CCDC93, AURKA, JAK3, MC4R, S1PR4, FNDC3A, GUCA1A, DDX17, GCK, ZFP36L1, HSPA8, RSPRY1, ABCC12, RAB30, NEK6, ACTC1, HKDC1, HOOK2, MCL1, WNT7A, ABLIM3, SULF1, AP1G1, SLC9A3, SPP1, CAMTA1, KIR2DS5, SSU72, CYBA, CMA1, SOCS5, CDKN2A, LIME1, SCN9A, PAQR3, GHR, USP18, TPO, FGF8, TTPA, MYO6, VHL, MYL4, CYP1B1, PRELP, PSME2, RETREG1, TNC, USP47, ACAT1, OR52H1
Column: pone.0200003.s006.txt--Unnamed_1192

Genes (80): SEL1L, IL12B, PDCD4, PPP4R1, ASB16, DLGAP5, SNAP23, SPN, C1S, RAPGEF2, OR1I1, SIRT2, DDX25, FOXD4, DUSP4, SEC23IP, NEK10, ADGRB2, BBS1, PCP4, SRP19, SLC6A4, ECSIT, PSMB6, DBH, MOGAT1, NKAIN1, EPAS1, FOXO1, DNAJA3, TBC1D2, BCAS3, EPB41L3, PKN1, TGFB2, ADCY6, RNF43, IFNL1, CYP1B1, POR, RANBP6, USF3, AIMP1, ADCYAP1, RORB, MGST1, CLN8, HIF1A, EZH2, RPL18, FBXW7, CCRL2, DAB2IP, NEURL1, OAS1, HCLS1, HSPA9, PTEN, WNT1, CXADR, PSEN1, IL38, LRP4, MLC1, GFRA2, IL36B, PRKAR1B, FBXO22, DDN, PABPC1, NLRP1, CDX1, MREG, SLC25A1, HLA-DMA, OBSCN, PDK2, USP17L2, ESR2, LRFN4
Column: pone.0200003.s006.txt--Unnamed_1193

Genes (80): OR51G1, IGF1R, MASP1, KDM1A, NFS1, ABCG2, KLRK1, HTR2B, ALDH1A1, BMPR2, HCLS1, TESC, ADRA2C, PARD3, CCR8, SSTR3, SPPL3, BAK1, WNT16, SYCE2, NOL8, C5AR1, GAPDH, OLIG3, ACACB, USP28, XYLB, PDGFA, LHX2, ZDHHC3, BIK, CASP9, LRP5, KIF2B, SMAD2, CD36, PRELID2, ANAPC5, UPK1B, TRPM4, NUDT21, RPL5, KPNA2, CCM2, ADGRE1, ZRANB1, FLCN, OR52H1, GCG, ACOX2, SLC19A1, POU2F3, PLA2G6, WNT2B, PAFAH1B1, CKS2, PPID, PTPN22, NBR1, EMP2, CLTCL1, CACNA1A, EP300, IFIH1, CD40, TRIM43, ACR, XRCC5, IL12B, RALBP1, TGFB1, COA8, NUCB1, GRIN3A, ICAM4, SHC1, AGT, BPGM, MGARP, TGFBR3
Column: pone.0200003.s006.txt--Unnamed_1194

Genes (80): BDKRB2, NOX4, CFAP58, NTRK1, ICOS, IL18BP, MYOG, PIK3R5, TAF7L, CHN2, APOC2, FYN, SYT6, TBX2, RPL30, TIMM13, F2RL1, F7, IL31RA, NCS1, BTG2, HMGB2, OVGP1, POU2F2, GATAD2B, SACK1B, RAB11FIP3, PDE6G, PRKCZ, KCNK10, CDK13, PRF1, GLRX2, PDGFA, CDC7, UCP1, PAK4, YY2, TICRR, SLCO4A1, NOG, KLK7, ELK3, ANXA8, BIK, UBXN4, KLC1, ARHGEF6, PHF13, DCP1B, RUSC2, NMRK1, LRRTM4, SOX10, GAL, GNB1, STRAP, HAAO, PRKD1, PHLDA1, HCN3, PSMC4, SMARCA4, EXD1, CD5, HBD, DDAH1, TAAR9, SEMA3E, SLC15A1, THY1, MYO6, SETD7, GATA2, TNIK, TSPAN15, OR2J1, PRRC2C, ACTBL2, NRG4
Column: pone.0200003.s006.txt--Unnamed_1195

Genes (81): PLCG2, REST, PRKCZ, FADS1, IGFBP3, VAV3, UPF3A, GLIS1, ELMOD3, ITGA2B, PIK3C2A, LONP2, RPS15A, CD44, TM6SF2, SPINT1, C1QBP, HES1, HLA-E, ADRB1, KATNAL1, AIMP2, HID1, SIRT2, GRIN1, POU6F2, NUSAP1, CDC42, AGT, LNPEP, DRD1, MCM4, RPL14, PTGER4, PAIP2, PLAGL1, IDNK, B3GALT2, SETMAR, KDM1A, LRPAP1, CDC27, BMP6, RELN, BMP4, CFH, IL12RB2, RAB9B, CACUL1, CASP8AP2, NRROS, ITPR3, BHLHE41, IL20, PRNP, CUL3, RIMS1, DDX17, FOXB1, ADCY1, PLA2G2E, LYNX1, HSPA1A, NTRK1, AP1S3, WDR81, RPS10, MYDGF, AMHR2, RPL19, ARL2BP, IL17RB, MRPL32, NDUFA11, TRMT61B, ADAM21, BCL2L11, DMBT1, MTDH, FUOM, RXFP3
Column: pone.0200003.s006.txt--Unnamed_1196

Genes (78): SNCA, P2RX6, SKI, RTN4R, OR10H5, IP6K3, MUC1, PGLYRP1, TSSK6, NUP188, GLA, RORC, SERPINB4, HASPIN, SLC25A45, RANBP1, TAB3, OR2V1, ZNF350, PSD2, LDB3, KCNA1, AP2S1, AKAP5, NTRK2, BANK1, IL6R, ACVR1, QRSL1, DHH, NUP133, LRRFIP1, AGTR2, PRPS1L1, PADI2, TMED2, SIRT2, NUDT9, NARS1, MTR, NEIL2, PPT1, UBE2H, TAAR1, ZNF154, SOCS4, TGFBI, SOX21, RBM48, MAP3K14, HOPX, MAPK1, KCNK2, MAP2K3, SLC1A6, SLC25A17, MEGF8, CYSLTR1, TRIM28, WNT7B, FGF9, ZCCHC17, CCND2, MRGPRF, REEP2, P2RX7, PTPRN2, PHIP, CPNE9, PEX13, SNAP29, CACNA1A, KLHL20, ATOX1, NUP50, FES, ARL6, MYO5A
Column: pone.0200003.s006.txt--Unnamed_1197

Genes (80): PARS2, REST, MAN2C1, OGN, GPAM, AKAP5, ELMOD2, NKX2-2, SLF1, CD40LG, MS4A1, PMAIP1, ANXA2, SAFB, MYLK, VPS11, SUV39H1, UBE2E1, UBE2D2, MARVELD2, USP14, SNX2, PGC, ADIPOQ, CCNB1, CARD14, TCERG1, ARPC1B, RHEB, TFAP2B, TOPBP1, SLC6A6, PRKRA, RPTOR, DUSP18, GAK, MSR1, TNIP1, VCP, DMRT1, NUP62, ASTL, NANOS3, ATP5PB, TMPRSS5, NENF, STX1B, NAA10, RBM4, P3H3, ACTA2, PARD3, ANXA5, TCP1, LRP4, SERINC4, GPER1, KCNS3, PRKCZ, MAGEA1, TPGS1, PROK2, RAB3GAP1, PIK3AP1, TBX4, CDK5R2, STS, RRS1, SNCB, RNF8, PIK3R2, CREM, RFLNB, OR8K1, CNN3, XRN1, OR5B17, SCHIP1, MAPKAPK2, ACACB
Column: pone.0200003.s006.txt--Unnamed_1198

Genes (79): DLG2, TIAM1, SSTR5, C5AR1, HP, ZIM2, ERCC5, PPP1R1B, SYT1, LHB, SEPHS2, RNF146, UGT2B4, RPL21, ATP6V0A1, SOX17, MSH6, RASA2, WDR19, CDC42BPB, HSPA2, FOXC2, FNTA, TNNI2, NEFL, TMT1A, BMI1, OPN5, PTGFR, BLOC1S3, HIPK2, HAVCR2, CHRM5, NTRK1, PNPT1, KIDINS220, MAP2K2, ECSCR, LTF, GDPD2, DAXX, CSNK1D, CAMK2N2, ACHE, ZSCAN4, STX5, SH3BP5, WNT5A, SLC34A3, NCF4, CYTH3, SCGB1A1, AKAP9, SLF1, RAE1, MRPL23, MED28, PDGFRB, RGS3, PLAA, NOD1, PITPNB, SOD2, CNR2, TBX2, GPR157, LOXHD1, CMPK1, FGF10, STK11, LGI1, KIF3B, SOST, SERPINE2, OR2L8, BPNT2, EIF2B1, BSX, PTAFR
Column: pone.0200003.s006.txt--Unnamed_1199

Genes (79): AGO3, ADCK1, ADCY9, MPG, CPEB4, CASP8, EDN1, PKIG, FIG4, S100A10, RUFY3, AP2A2, NRXN1, S100A7, GABBR1, UBE2K, MCOLN1, AKR1E2, PPIF, DMRT2, HDAC3, NTRK2, FNIP2, NRAS, LRRC15, FRAT1, REEP3, SFXN4, GFM2, CA9, LMO4, IFNGR2, TAF1, ABRAXAS1, GNAS, ELANE, LCK, ZDHHC21, RARB, OR11A1, RALBP1, NMUR1, CYP2J2, PPP2R2B, TRAF3, PSAP, PDK3, CXCR4, SH3D19, DUOX2, SRI, TLR9, FBN1, GRB7, SLC11A2, OPRK1, PREX1, STAT3, TXNRD3, ABCC5, HYDIN, SYNGR4, ACVR1C, KRT79, RIMS1, RTP3, HTR2C, DGKH, TPR, PAK3, LHCGR, CD58, KLRC2, CASK, HLA-DRB3, KLRC4-KLRK1, TACSTD2, SH3PXD2B, ARSF
Column: pone.0200003.s006.txt--Unnamed_1200

Genes (78): UGT2B28, MEIS1, GUCY2C, CIMAP3, FFAR2, PPARGC1A, SGSM2, LGI3, OR4C3, RABL6, TRPM2, MET, HERPUD1, PKLR, EIF5B, IRS1, KLK6, STAT1, SKP1, UMODL1, RPL26L1, GPD1, KCND2, UBE2K, MARCO, ANO2, PRTFDC1, MAP3K10, ADAM8, ANAPC7, ACTB, PDE3A, PDLIM4, STX17, PHF12, RGS21, KCNAB2, SEZ6, PTGER4, PADI6, RASGEF1B, ABCC2, TBC1D14, EGFR, PRKCQ, KLHL20, STK36, TGFBR2, OR8S1, RPS6, KNL1, BCL2, DGAT1, MEN1, SPPL2C, SLC6A12, GNPAT, MTOR, ZNF423, GLRA1, MPLKIP, CXCL16, GNAT2, DAPK1, EYA1, NFIL3, SLC25A17, FZD5, CSTB, PSMD7, PRKAB1, SERPINB3, DCUN1D4, PREX1, ZMYND11, S100A13, SHROOM2, IL1RAPL1
Column: pone.0200003.s006.txt--Unnamed_1201

Paper: PMC6049916 (part 136 of 145)
